Gene lists read by software from the paper's tables and supplementary files (Rummagene). Names were converted to human gene symbols, whatever the organism studied; row order is not kept.

Genes (15): ABTB3 CC2D2A CEMIP2 CHD3 DNAJC16 GBA1 GNB5 KCNK13 KRT18 LIN7A OXNAD1 RAE1 RNF125 WDR11 ZNF804A
Column: fmicb-15-1354190.nxml-Table_2-Associated_gene

Genes (13): ABTB3 C1orf21 CHIT1 DLG5 EPN3 FYN LEPROTL1 RAE1 RNF125 SLC6A3 TPRG1 YES1 ZHX2
Column: Data_Sheet_1.docx-1-Associated_gene

Paper: PMC10882270
